Paper: PMC6957077
Gene lists read by software from the paper's tables and supplementary files (Rummagene). Names were converted to human gene symbols, whatever the organism studied; row order is not kept.

Column: v1.xml-Table_1-Unnamed_6
Genes (5): NEBL, GSTT1, CYB5A, TTN, ITGB5
